Gene lists read by software from the paper's tables and supplementary files (Rummagene). Names were converted to human gene symbols, whatever the organism studied; row order is not kept.

Genes (13): CASP1, IL18R1, IL1A, IL1B, IL1RAP, IL32, IL33R, IL36G, IL36R, IL36RN, NLRP1, NLRP3, TXNIP
Column: 1743-8977-10-3.nxml--BEAS-2B
Caption: microarray dataset in the BEAS-2B cell line and primary human bronchial epithelial (NHBE) cells [**1**]  Selection of NLRP3 inflammasome and IL-1 family member related genesGene symbolIL1AIL1RL1IL1BNLRP1NLRP3IL1RL2IL18R1IL1RAPNHBEIL1F9TXNIPIL1F5IL32CASP1bFGF

Paper: PMC3607900
